Source: Rummagene, which extracts columns of genes from supplementary tables. Genes are given as human symbols even where the study used another organism, and not in the table's order.

Genes (38): PHF8 SPATS2L GNG12 NUP153 LAMB1 RFXAP OSTM1 HDHD2 BLM TMEM131L ANXA2 DTNBP1 CAV2 ABCC5 MFAP3L CELF2 RAD51C ADAM9 USP44 CARD8 ARHGAP4 SRPK1 FKBP5 TNFRSF12A FUBP1 PLEC PKM TWF1 MET PDS5B RAI14 TICAM2 ANXA5 MND1 PPP1R16B IL6ST COQ9 PTPRK
Column: fphar-09-00355.nxml--Gene_symbol
Caption: Table **3**  Correlation of constitutive mRNA expression of genes identified by COMPARE analyses with log10IC50 values of oridoninCELF2PRKXP1PPP1R16BCARD8RAD51CNUP153HDHD2FUBP1KIAA0922PHF8ARHGAP4CROCCL1SRPK1ABCC5MND1DTNBP1FKBP5USP44BLMRFXAPLAMB1SPATS2LGNG12CAV2ANXA5TWF1RAI14ADAM9IL6STPDS5BTICAM2OSTM1ANXA2PLECPTPRKPKM2METTNFRSF12AMFAP3LCOQ9

Paper: PMC5911471
